Paper: PMC7260231
Gene lists read by software from the paper's tables and supplementary files (Rummagene). Names were converted to human gene symbols, whatever the organism studied; row order is not kept.

Column: 41420_2020_277_MOESM1_ESM.docx-0-Gene
Caption: on a ViiA™ 7 Real-Time PCR System (Applied Biosystems) with TaqMan probes (Supplementary Table **1**)  Supplemental material
Genes (7): ULK1, COL2A1, MAP1LC3A, ADAMTS5, MMP13, SIRT1, ACAN
